Paper: PMC11497642
Source: Rummagene, which extracts columns of genes from supplementary tables. Genes are given as human symbols even where the study used another organism, and not in the table's order.

Column: ALZ-20-6243.nxml-TABLE_2-Unnamed_0
Genes (5): SLC52A3, EGFR, TCN2, APOE, KIAA2013

Column: ALZ-20-6243-s002.xlsx-Table_S1-Unnamed_1
Genes (81): CD2AP, ADAM17, FERMT2, BLNK, SLC2A4RG, SPPL2A, MME, ADAM10, HS3ST5, TPCN1, KLF16, RASGEF1C, HESX1, ACE, CLNK, LILRB2, TNIP1, WDR81, TMEM106B, BIN1, INPP5D, PRDM7, IL34, GRN, AGRN, IDUA, SPRED2, SHARPIN, TSPAN14, HAVCR2, CLU, ABCA7, PRKD3, TREM2, UMAD1, ANKH, PLCG2, SORT1, NME8, COX7C, NCK2, ECHDC3, APOE, PICALM, ABI3, SPI1, MYO15A, SLC24A4, ZCWPW1, KAT8, CNTNAP2, SORL1, ICA1, FOXF1, CD33, DOC2A, ABCA1, CR1, ADAMTS4, WWOX, EPHA1, MAPT, CASS4, SIGLEC11, ALPK2, SCIMP, CTSH, JAZF1, PTK2B, CTSB, RBCK1, SNX1, PLEKHA1, NTN5, HLA-DRB1, WDR12, ANK3, RHOH, MS4A4A, APH1B, IQCK

Column: ALZ-20-6243-s002.xlsx-Table_S2-Unnamed_1
Genes (64): SPPL2A, ANKH, TPCN1, CLNK, PTK2B, ABCA7, FOXF1, UMAD1, PRDM7, ADAM10, ECHDC3, INPP5D, SPI1, WDR12, RBCK1, NME8, SCIMP, PLEKHA1, KLF16, TMEM106B, IQCK, APOE, CD2AP, MS4A4A, SNX1, FERMT2, COX7C, CTSH, ABI3, PICALM, ICA1, HS3ST5, DOC2A, ZCWPW1, CR1, ACE, KAT8, EPHA1, PLCG2, CLU, TSPAN14, RHOH, SORL1, BIN1, WDR81, WWOX, JAZF1, IDUA, CD33, PRKD3, GRN, IL34, HAVCR2, CASS4, ADAMTS4, SPRED2, SLC2A4RG, BLNK, LILRB2, TNIP1, ANK3, ABCA1, MYO15A, SLC24A4

Column: ALZ-20-6243-s002.xlsx-Table_S4-Unnamed_1
Genes (445): SRSF4, UCHL5, POP5, RANBP6, ALPI, ADH7, HSD17B3, KAT8, HLA-DQA1, COL27A1, ST20-MTHFS, BAK1, LONP2, BTN3A3, FBXW10, ABCC1, DAZL, ACTG1, IK, ZNF493, MZT1, TVP23B, PLCG2, DUSP18, OR2L2, SLC38A11, OR2L5, OR2L8, TKFC, PAN3, TOP3B, PRSS56, FNBP4, MED27, PIWIL2, PRCD, ABT1, BAHCC1, CREG2, RSPO3, BTN3A1, SEL1L2, UNC45B, SLFN12, BACE1, AIFM2, MYH8, MAB21L1, BTN3A2, PPTC7, MAPK1, PLOD1, ZBED5, ARHGAP26, SKA2, ATP5MC2, COL11A2, ARRDC3, NUP160, FAM229B, VPS53, STK35, KIAA2013, POU5F1, OR10J1, PIM3, CHMP2A, TRIM27, PZP, OR2B3, GFRA3, HOXC5, ZACN, FAM177A1, VPS52, BRD2, HMGN4, BRD1, SLC35D2, COL6A3, TRMT1L, TWF1, GPS2, NPIPB6, KIRREL2, UNG, BTN2A2, ZKSCAN3, RAD9B, PHYHIP, ZMAT2, OR5T3, ZDHHC20, ZNF446, GPR32, CDC42BPB, FUS, ZNF429, PITPNM3, SOX4, MAPK7, ELP5, PRR11, ASGR1, DMAC2L, CDC23, CDAN1, SLFN13, ZSCAN12, TMEM38B, RNF141, ABCC6, ZSCAN23, FKTN, NACAD, TLCD3A, C17orf113, B3GALT4, MFAP4, CNTLN, MRLN, VKORC1, RHOT1, EPHA3, DVL2, MRO, RNF10, CD300E, BCL2A1, SYNGAP1, CD300A, PGBD1, MICU2, OR2J1, C2CD4A, CD300C, OR2J3, SDC3, OR2W1, MLPH, HOXC4, POLR3D, ZNF646, PRORP, ORC4, NRXN1, SLC52A3, ADH1C, MRPS33, OR5T1, SNRPD1, CDKL1, ZNF385C, SMG8, SRP68, WDR46, KIF24, ZBTB7C, ZNF687, SPATA13, WDR55, CALCOCO1, KCNQ1, ZBED4, ZBTB9, CABLES2, TCTN1, NUP155, GALR2, BTN1A1, BTG4, PPP4R1, BRD8, C4orf36, ADAMTS14, CFAP210, DND1, CREB5, NPLOC4, NDUFS3, OR2AK2, COQ5, HHLA2, RAD51D, ZNF285, LAMA3, FOXJ1, TMEM117, TMEM119, HEYL, TMIE, TCL1A, SMUG1, TMEM215, CSN3, OR4A16, RPS18, NCF1, NIN, PCBD1, SRCAP, SUSD1, BMP1, OSBPL5, PPP2R3C, BTN2A1, ZNF503, GATC, PTPN13, TMEM72, VEZT, ERCC1, OTOS, MACROH2A2, YBX2, LYRM7, ITPR3, TMOD3, FBLN1, CEP164, CLDN7, WNT8A, SEPTIN4, SLC35E4, CAV2, NDUFA2, BECN2, GEMIN4, PTPRF, TAL2, ANAPC4, EPAS1, ANKS1B, RASSF4, NEUROD2, NPPA, ISCU, MPC1, NME5, KBTBD4, ARNT2, ELAC2, FBXL18, RXRB, WDR70, IVNS1ABP, PHF23, HELLS, BRD10, ANKRD29, APOE, USP30, CELF1, TRIM28, TRPV4, RFX8, HLA-DOA, GTF2H2C, DHRS7B, MEX3C, RETNLB, APOC2, ALG12, CEP19, NLE1, CES5A, MZF1, DLG4, COX6A1, ZNF358, AGPAT3, CLN3, TMCO6, PRSS8, GTF2I, MIIP, ACADVL, C3orf22, TRH, CGNL1, SULT4A1, LOC128125818, HLA-DQB1, PPP1R13L, NUDT16L1, PI4KB, ALKBH2, FBRS, NTSR1, R3HDML, CD14, ZNF22, TSHZ2, PPM1F, OR2L3, KCNC2, SPMIP2, IRAK4, HPCAL4, PIGX, RTN4R, PRSS53, IL4R, SPATA9, NECTIN2, STX18, CLCN6, SGPL1, SLC10A6, RGPD4, DDX6, PTPMT1, SAMD4A, SWT1, SNX18, C12orf76, HMGB4, TCL1B, SLC27A5, FAM180B, NBEA, ZNF668, ROCK1, C1QTNF4, TRHDE, APOC4, NPPB, PIMREG, SEMA6C, COPS9, CD300LB, RAPSN, OR2T12, OR2M5, RCBTB2, AADAC, IGFBP5, RNF225, NQO2, APOBR, AIPL1, JAKMIP1, SERPINB6, TBATA, MTMR4, SFT2D1, APOC1, TBXT, TUBE1, ISG20, PSMG4, SLC39A7, OR2L13, L2HGDH, TNRC18, GLTP, SLC22A1, NOMO3, BCL2, PIP5K1A, ECEL1, EIF3CL, PRSS36, NRROS, PPP1R1B, NUPR1, RPS5, STARD9, OR2J2, GABARAP, STARD3, ZNF626, CRELD2, UBE2R2, OR10J5, LPAR6, LOC128071547, ATXN10, HLA-DPA1, ARHGAP24, UBE2M, FAAP100, RING1, DEPP1, GLOD4, TEX14, IFNG, ADAP1, FSCN2, HSD17B8, ZNF738, PSMD4, ABHD3, POLR1G, TTLL4, CHRND, RALBP1, CDC73, CLPTM1, ZBTB45, EID2B, FGFR2, ANKRD13A, PES1, ACACB, CRYBA4, CUL2, SRP54, CD300LD, KLHL3, RIPK1, HLA-DRB1, ARMH1, ZNF324, EPB41, COX19, KIF20A, NHERF2, MECR, TUBB2B, TOMM40, GLRX2, AGBL2, CYGB, PRR18, BCAM, TMEM11, NPTX2, PRODH2, HARS1, DGCR6L, EID3, EXOC7, RO60, RBM19, FNDC8, RFESD, PDPK1, OR5T2, TMEM200B, TMCC2, CDK12, OR2M7, TRIAP1, NT5C1A

Column: ALZ-20-6243-s002.xlsx-Table_S9-Table_S9_Candidate_AD_genes_identified_by_positional_eQTL_and_chromatin_interaction_mapping_using_FUMA; ALZ-20-6243-s002.xlsx-Table_S9-Unnamed_1
Genes (72): SFI1, AGTRAP, UQCR10, MFN2, MTOR, TOMM40, MIIP, EXOSC10, MTFP1, TNFRSF8, SEC14L6, MAD2L2, SELENOM, NPPA, CSNK2A1, MTHFR, NIPSNAP1, PATZ1, SMTN, INPP5J, RBCK1, ZMAT5, CCDC157, LIMK2, RNF215, NF2, CLASRP, DRAXIN, PIK3IP1, SEC61G, SEC14L3, VPS13D, TBC1D10A, APOC1, DRG1, HORMAD2, GAS2L1, NPPB, UBIAD1, C1orf167, GAL3ST1, PES1, CASTOR1, APOE, DUSP18, NECTIN2, TCN2, BLOC1S3, TBC1D20, FBXO6, EGFR, MORC2, SF3A1, SLC52A3, PRAMEF4, RNF185, SEC14L2, SLC35E4, PLOD1, CABP7, C20orf96, CLPTM1, KIAA2013, OSBP2, PRAMEF7, EML2, MTMR3, CLCN6, TRAPPC6A, TNFRSF1B, AP1B1, ASCC2

Column: ALZ-20-6243-s002.xlsx-Table_S9-Unnamed_6
Genes (72): NPPB, CASTOR1, SEC14L3, CLPTM1, FBXO6, CLASRP, SFI1, MTHFR, NPPA, ASCC2, NIPSNAP1, TOMM40, PES1, PRAMEF7, SEC14L6, TNFRSF8, UBIAD1, INPP5J, AP1B1, TBC1D20, LIMK2, EML2, SLC35E4, CLCN6, OSBP2, KIAA2013, PRAMEF4, MFN2, C20orf96, CCDC157, APOE, TCN2, FNDC3A, CSNK2A1, RNF215, DRAXIN, RNF185, C1orf167, SMTN, DRG1, MTOR, PIK3IP1, MAD2L2, MTMR3, RBCK1, MORC2, VPS13D, ZMAT5, DUSP18, TNFRSF1B, AGTRAP, BLOC1S3, PLOD1, APOC1, UQCR10, NECTIN2, SF3A1, HORMAD2, SEC14L2, EGFR, NF2, SLC52A3, MTFP1, TBC1D10A, PATZ1, GAS2L1, SEC61G, GAL3ST1, CABP7, MIIP, TRAPPC6A, EXOSC10

Column: ALZ-20-6243-s002.xlsx-Table_S10-Table_S10_Candidate_AD_genes_identified_by_gene-based_analysis_using_GCTA_mBAT-combo
Genes (1663): TOB2, OR5D16, CTRB2, FAH, HARS1, NSMCE3, ITGB3BP, TRIM14, ZNF503, ZNF146, CIDEC, OR2L8, ATF5, NPIPB6, CCDC192, NOD1, AP4M1, KCTD10, OR2M3, USP2, MSANTD5, BRD1, TSR1, PLAUR, TAFA3, GRM5, USP38, BCL11A, BACE1, FBXO24, NECTIN2, RAB8B, HAX1, FBLN1, SELPLG, BMP1, NFKBIL1, RFFL, BLOC1S6, CRYBA4, UROC1, CTRC, NUDT16L1, AGMAT, HRURF, PKIA, HLA-DQB2, CCDC125, OR4C12, CAPZB, WDR35, ATF7-NPFF, GOLGA6C, GTF2I, AKIRIN2, CCDC157, CORO1C, ALG12, UBE2L5, KAT8, BAHCC1, EFR3A, MICB, ATP7B, BTG2, CDK12, TENT4B, MAN2A1, SNRPB2, NLE1, PAK4, SLC38A9, BBIP1, PPP1R13L, TAF9, SETD1A, CENPH, ATP5F1D, H2BC9, ZNF132, SLCO4A1, DCDC2, FNDC1, GNAS, KBTBD13, FBXO22, RAD17, TACR1, DNAJC14, DLG4, RAB6A, AGTR1, LYRM4, SLC35A5, TMEM62, ITIH5, TUBAL3, USP22, TARBP2, ATP2A2, ABHD16B, LYPLA1, DEDD, HELLS, KRTAP22-1, MCAM, H4C8, MGMT, SULT1A1, HSD17B3, SAMHD1, KLHDC4, PCDHA1, FAHD1, ABHD3, UFSP1, ERBB2, MZT1, ARNT2, FNDC8, PPBP, MCM3AP, FSCN2, PML, TMC7, PTPN13, RNF220, DNASE1, SHOC2, SLC17A2, FAM193A, LY6G6F, MPIG6B, COX6A1, BCAS2, TELO2, SLC17A4, PRR18, EDAR, NCAPD2, PGAP2, FAM151B, G6PC1, UCN3, CNOT11, MROH6, RFLNA, RNF141, SLC17A1, FAM53C, USE1, FBXL20, QRICH2, XYLT1, MYLIP, RAMP2, TCL1A, LONP2, ZNHIT3, ZBTB7C, NPR2, EIF2B3, OTOS, CD59, PSMA1, RAB11FIP2, B3GALT2, ATP5MC2, BCAR1, OR2T8, NOTCH1, ZNF175, IL3, ZSCAN26, IFNA21, PRR5-ARHGAP8, ARPP21, FOXJ1, LRIG2, G3BP1, TLE2, HHLA2, TMA7B, FAM168B, OR56A3, PARD3, ZBTB22, ZBTB45, SF3A1, GRAMD1C, SPOPL, KLHL1, TNFAIP2, CLCN7, SAP18, OR2M4, CHRNB4, TCAP, SLC40A1, NATD1, POLR2K, HOXC11, B3GALT4, ZFAND6, ISG20, IVNS1ABP, H2AC14, TRIM35, TMEM204, TPH2, ACP7, TRMT61A, PSMB9, POLDIP2, BTBD2, DNAJC16, ACACB, FOXN4, CD300A, OR56A5, WNT2B, ADH7, RPUSD2, UGT8, STOML1, ERICH5, MZF1, FBXO9, SHLD1, SLC2A8, MMS22L, SAP25, SGMS1, PTX4, SOX7, TXNRD1, ADAMTSL5, SPTY2D1, LAP3, RPS18, GULP1, CDC23, HKDC1, COL23A1, HEATR3, MAN2C1, KATNAL2, P3H2, JAK2, IFT81, GGNBP2, BICRA, LPCAT4, MYT1L, CSF2, RTF1, ELF3, NEFH, CARM1, NTSR2, DDAH2, MAGEL2, ARRDC3, NUSAP1, WHAMM, HNMT, SP9, BICD1, TBXT, P2RX2, HDIP1, TNRC6A, CDC25C, PSMD4, GRAP, RFPL4A, PTMS, NIT1, MECR, C6orf89, NME1, ZNF543, COG6, CHGB, LY6E, THY1, ZNF367, ZCCHC2, IFFO1, N4BP2L2, BRD2, SLC5A7, PPIL3, EHF, LGI2, MBLAC1, CCK, SHLD2, NEUROD2, FBXW2, PPP1R2B, GRB7, RNF26, PI15, ZNF267, ABT1, ZNF202, TAPBPL, TMEM44, LYRM7, DEF8, CDS1, NAV3, PRMT2IP, NFYC, DDB1, AKAP11, SWT1, PVRIG, GNB2, FAM124B, APBB3, C3orf22, EVI5, THAP2, EXOC3L4, GARNL3, AIPL1, PRRT1, MPC1, CARD9, OR8J3, SULT1A2, NKAPL, MTURN, ACTG1, HSPA14, IQGAP1, FAM222A, C4orf36, TOP3B, SEPTIN7, CFAP97D1, TENM4, OR8H1, ZNF460, MYO3B, CHRM2, RAPGEF6, ACADVL, FAM193B, GPR20, PKD1L3, SSH1, PIAS2, RPF2, TRPM3, ETNPPL, CABLES1, RPL12, CASC3, MSANTD3-TMEFF1, FBXL13, EHD2, DNAH8, WNT8A, INTS13, HMGB4, NSMCE2, ANKLE2, HSPA1B, C5orf15, RGPD4, FBXO43, SERPINH1, OR5J2, OCIAD2, AIF1, EIF5A, EIF4EBP2, ZDHHC20, PILRB, TRAT1, PPIL4, H1-3, KRTAP3-3, PHYHIP, SOHLH2, CTXND1, HARS2, DZIP3, MBD1, ZFR, SYS1, PIGW, SACK1G, SLC4A3, TOMM40, IL4R, TMEM150A, BTN3A2, COPB1, MARVELD2, PRSS3, EFHD2, MAP10, IL17RE, HLA-DOA, TRIM66, EME2, TM4SF5, HLA-C, MAB21L3, SLFN13, SLC52A3, PSME3, KNL1, UNC5C, ATE1, UBR1, SLC60A1, ZC3H3, EPHA3, RPL27A, PCP4, GALNTL5, MRPL46, ENTR1, SMTN, BCAM, ABCC11, RNF10, TBC1D8, CCHCR1, MAPK10, HYKK, ENTPD2, C4orf17, OR4A16, ARFGEF1, DNAJC5, PPP1CC, RIN2, HLA-DQA1, STMND1, TCL1B, ALDH1L1, REEP1, CHD4, DMXL2, AGPAT1, DMRTB1, IQCM, MEX3C, CDK3, TRAPPC10, H4C7, OSBP2, BRCA2, ARHGAP31, TLE6, H2AC13, PCDHA2, CD40, C5orf58, ZKSCAN3, ASS1, MRPL35, ERVFRD-1, MMP19, SART3, B9D1, GET4, CD22, TYR, CHMP2A, CBY3, GOLT1A, PRR5, MTMR3, ZNF473, BRD3, ATG3, KRT9, LOC128071547, RELN, SRRM1, DYNLT4, ISCU, H2AC17, CMYA5, CCDC92, KRT40, C21orf58, EIF4EBP3, GIGYF1, EPHA5, LOC102724334, BBC3, H1-5, OR2J2, CWC27, BZW1, PMPCA, CWH43, ODAPH, JAKMIP1, NCR3, FKBPL, CCDC150, OR5T2, ATPSCKMT, TANGO6, SDC1, ALG11, SIN3A, LRRC17, FBLIM1, KRTAP19-7, DYRK2, PRSS56, SCGB2A1, TMEM132D, MLF2, MAP1B, TET2, RNF157, SDC3, SLC25A34, CTDNEP1, OR2L3, OR52L1, KRTAP13-1, DBX2, ZNF324B, MTUS2, PSORS1C1, ZDHHC14, ILDR1, RUFY1, TLR4, ATXN2L, CMBL, LRRC3B, CROT, ANKRD18B, DDX6, SMG6, SPDYE4, TNIP2, BRD8, JPH3, PSAP, CMKLR1, ITGB3, SLC22A15, KRT39, SPDL1, TRA2A, ELMO1, KRTAP22-2, NOL10, OCIAD1, OR2M5, KIAA2013, DEPTOR, KPNA7, HLA-B, PERCC1, SACK1F, PLPPR2, GLRX2, SPAG1, ORC3, MISFA, CTNNA2, MACROD1, TRIM51, GHSR, MYORG, TFAM, SIAH1, OR6S1, MICA, KLHL3, RBMXL2, ADAMTS6, THOC5, H2BC14, TAPBP, EGFL8, UCHL5, FUT7, SPDYE3, TRMT1L, PPP3CC, MICU2, TMEM243, PPM1J, SLC52A1, GRSF1, MRPS27, PHF23, HAND2, VANGL2, DDI2, SOD3, EML1, SLC12A9, CREG2, UBE3B, UQCC4, CDC20, EPN2, SLC17A3, OR2J1, ITPR3, POP7, CHRNA1, STAU1, TRH, OSBPL1A, OR2AJ1, SEC14L6, WDSUB1, CEP164, ORAI3, HPCAL4, NPPA, CXCL2, H2BC12L, SRSF4, ALKBH8, ATP6V1E2, NOS1, IGFALS, RAPGEFL1, TSSK6, KLF5, BLM, LYZL2, RHPN1, SPATA31D3, CELA3A, DND1, SEC61A1, FUOM, PPT2, BRINP3, TMCO6, SPSB3, CSE1L, FGF9, EFCAB7, KIF2C, BTN1A1, SUN1, PGAM5, SAMD4A, CCDC126, CDKL2, TRHDE, DDX41, POU5F1, OR14J1, ZNF324, EIF3D, CEBPA, DPYSL4, LATS2, SMC1B, RARA, MIEN1, BCAS3, LTB, SPATA13, H3C10, GPR155, TTC32, ZNF112, DAXX, TEF, TCHP, RPL5, PHLDA3, LRRC20, NOP10, FBRSL1, PPIC, OR2B3, ZIC4, SAE1, H3C11, DMAC1, FOXQ1, CNPY4, KCNQ4, TNS3, SLC2A4, TEN1, SLC27A5, CDSN, COPS9, ATP13A5, SPNS1, HIC1, EMID1, NEFM, ECEL1, ANKRD52, OIP5, IPMK, MAFA, CDC42, LAG3, COL6A3, RASL12, IFI27, STAG3, C11orf96, PLCE1, OR51B4, SRA1, PLAAT1, CTF1, CTNND2, ZNF470, GRAP2, NLRP9, C12orf76, OCLN, WDR37, B3GALT9, YBX2, LEPROTL1, BCL2L10, CA5A, COA3, IFIH1, TXNDC8, ANKRD34B, NPIPB7, POU2F1, APOC1, OR5T1, H2BC13, OPRD1, LYSMD2, SQLE, INPP5E, HLA-DRB1, TBC1D2, LAMA3, MYO1H, LMF1, CHRND, ACHE, ALPI, CD83, NAPRT, SFT2D1, SARNP, UBL3, ATXN1L, ZNF668, TMEM11, SIX2, CDKL1, CIP2A, EPB42, AP5S1, MYO3A, SLX4IP, ERCC1, PYCR3, CITED4, PLCG2, PRSS53, RXRB, FANCF, DVL2, MARK3, NUTM1, ATP6V1G3, CHST4, ZNF805, CHST13, OR5AS1, CD300C, RNF2, GAL3ST1, BCKDK, NBEA, ATF6B, RELT, STK39, COL27A1, TMEM82, LAPTM4A, MIIP, KIF1C, ANKRD13A, SRSF9, CCNDBP1, CD58, MKLN1, DUSP3, NPC1, TPRKB, FRG1, SLCO3A1, MSH4, UNG, DIPK2A, A3GALT2, TMEM247, ACTR3B, LY6G6F-LY6G6D, GHRH, AP1G1, ATP6V1G2, COQ5, IGSF23, PSORS1C2, WBP2NL, KCNA3, PRSS36, PIP5K1A, TSHZ2, ASGR1, ACOX1, CDC6, COQ7, DDX4, MYL4, ALDH9A1, NIF3L1, MED27, SNAPC4, CCL14, GALR2, GATC, STX4, DSG4, DRC4, EXOC7, LRCH4, UBE2O, U2AF2, EGFR, MFAP4, HS3ST5, RNPEP, SEMA6D, CLDN7, MRPS11, LOC128092249, AMPD3, FAAP100, COQ10A, BAHD1, SMPD3, TPST2, CTSB, G3BP2, COP1, IL33, RFX8, GGCX, ZNF264, TARS3, ESRRB, HOXC5, TTC39C, ZBED4, USP39, SUV39H2, OR56A1, OR5F1, CCL20, PHLPP2, PPP1R1B, KRTAP6-3, ASTN2, PDS5B, IFNW1, LTA, AURKC, GPRC5C, PCNX2, ABCC1, RAPGEF2, VDAC1, MAP4K3, STX1B, GFRA3, PLEKHM2, PAX3, AOC3, GLDN, CLIC4, HINT1, MNS1, LCP2, ZACN, GLRX5, FHDC1, CPAMD8, PRDM7, KIF20B, PI4KB, TRIM49D2, TUFM, EPB41L4B, IRF2BP2, MARCHF10, ZBTB46, TNR, JAGN1, IMPACT, CD38, ANKS1B, MARVELD3, COL21A1, GFUS, SH2D2A, AMBP, C11orf91, KNSTRN, CXCR5, LEO1, POLR1G, H3C8, CRTC3, ANO5, ZNF79, HLA-DMA, ANAPC4, MAF, LGALSL, GPS2, SCRN3, RIBC2, PF4, CCL23, CLCN6, CLN3, FAP, NT5C1A, FBXO11, MFN2, RORA, BMERB1, LY6G6D, CXCL5, ANAPC7, NDUFAF1, CANX, IK, HSD3B7, TRAP1, AAK1, PARP4, HSD17B8, USP30, SPHK1, STX18, ZXDC, ITPK1, RNF214, VPS25, COL11A2, PI3, ABCC2, GJA5, IVD, MBTD1, BIRC3, GIT2, SWSAP1, MTHFS, NME2, ZBED5, ZAN, GPC2, MAP3K9, NEU1, H3C7, CCDC63, GJA9, NOC3L, IFI27L2, TCAIM, KIF24, CES5A, ATF7, CXCL3, H2BC10, SREBF2, UTP18, CELA2A, ENTREP2, TMEM200B, RFPL4AL1, ASCL4, NPLOC4, TRIAP1, WDR55, SEMA6C, CABYR, TYW1B, SMIM13, ADAMTS7, MSANTD7, P3H3, TTLL3, PPIL1, ZNF229, IFI27L1, ATP13A3, KRTAP3-2, FREM2, VAV2, RALBP1, RPL30, EIF3C, CFAP91, GOLGA3, TNF, FLT1, TRIM28, ZNF285, ROPN1B, CLRN2, SCG3, NSMCE4A, MCMDC2, TRIM33, COL9A1, BECN1, LPIN1, CILK1, CNTN5, GLTP, ZNF664, ASAP1, TMOD3, FRG2, RAI14, DHFR, HEYL, SGF29, HAPSTR1, ASCC2, CDC42SE2, CCDC9B, LRRTM4, YIPF2, H2BC17, CASP9, AKAP12, KDM3A, SMIM39, CCDC138, FNBP4, LST1, SERTAD2, MAB21L1, ZNF71, FAM168A, COL19A1, CSPP1, EDIL3, YPEL5, PLK3, PAQR3, DUSP18, RCOR1, RAB42, RGL2, MSMP, MRPL48, TBATA, LBHD2, C2orf72, RHOC, EVPL, B3GALT6, TMEM53, SKAP2, GTF2H2C, PRIM2, AASS, APOBR, FBF1, KIF12, PAAF1, OR10A3, SUPV3L1, AANAT, OR5T3, OR2L2, IST1, EPN1, PCOLCE, NAT8, MTHFR, APOM, COMMD4, POP5, NDUFA2, C2orf68, MYL2, ZMAT2, GZMB, OR2L13, ZPBP2, TKFC, OR2J3, EIF3CL, DCLK1, USP34, MED1, ZBTB9, MAT2A, ABHD16A, CIRSR, VPS52, AVEN, KNDC1, SCGB1D2, KIF20A, LSS, KRTAP6-2, RTKN2, ZNF385D, CHP1, COL6A6, MYO19, RSPO3, IGF2BP3, ORMDL2, OR2W1, FGF1, TIMM29, SH2B1, CCDC154, CWF19L2, OR4C13, WNK4, ZMYM2, NRROS, TMEM167B, TAOK1, CACNG2, BTBD19, SOST, NAPEPLD, RPS27A, SYNGAP1, NME5, H2BC15, KRTAP1-3, SIGLEC11, SCAND3, MUC21, SUGP2, ST20-MTHFS, PCNT, CDNF, MAP1LC3C, OR10J1, VAMP5, CYP27A1, ANKRD34C, LSM2, BTLA, RBL1, KRTAP1-5, COL13A1, SPP2, TNFRSF19, RPN2, UBE2Q2, KDM3B, SLC35A4, SVOP, FMOD, TPM1, NPIPB8, MAPK1, RAD51D, GNB5, NPTX2, ZNF358, SOAT1, NDRG1, OR2L5, FICD, OAS1, NDN, DGCR6L, MKNK2, ELP5, IRF1, STAC2, RIPK2, DENND2B, ANXA4, CYP21A2, PRPF19, LRRC58, SLC44A4, GRB14, FOXRED2, GAPT, RABEP2, TUSC3, CENPM, NANS, CELA3B, MUC22, SLC22A5, RHBDF2, RNF4, LOC128125818, NUP160, HOXC8, ZNF304, MEIOB, LRRC37A3, INAFM2, ARID2, GPR162, POU4F3, ARMH1, PXMP2, GAPDH, TRPV4, FLRT1, EPHB4, RRAGC, PLPP1, TCN2, BRINP2, UST, PIK3R4, MKKS, RPS8, CCDC134, VWCE, TMEM87B, WDFY3, MYCBP, IFT140, MOSPD3, SLFN12, IPO5, CFAP53, NUDT2, CA12, PCDHA3, ATP8B1, LRRC66, PPM1F, CHN1, GOLGA8A, OR5L1, SDR42E1, SEMA4A, SLC35E4, PLOD1, PPP4R1, TOPAZ1, H2AC15, SCGB1D1, SOX4, HLA-DQB1, POLE, ADRA2A, ZIC1, PPIE, RGS2, XPO1, SDF4, TMEM160, TCF24, OR2T33, APCS, HNRNPH1, DBNDD1, ACTL6B, TRIM48, TBC1D15, MYH15, GZMH, TBX3, ZNF180, HLA-DOB, PIGX, ACSS3, TLDC2, SHANK2, FER1L5, IRX1, APOE, ALKBH2, VAMP8, H4C13, TAS2R38, BRD3OS, PDPK1, CD300LD, ELK3, NR1I2, CDRT4, NPIPB9, IL27, SRBD1, BCL2A1, C6orf15, ACSL6, KCNQ3, ANKHD1-EIF4EBP3, C1QTNF12, ASGR2, LMO1, PRPSAP1, AOC2, PTPRZ1, PABPC4, ACTC1, PSMD1, TRAPPC14, PHF5A, CAP2, CCDC149, NOMO3, TAP1, SGPL1, OR8D4, CAPZA1, B4GALT7, GASK1A, PRL, LRCOL1, TRIM64B, TAP2, KIFC1, HOXC4, LY6G6C, MFRP, PGA5, NFATC2IP, PNMT, RO60, DGUOK, ZNF322, LAT, USO1, SMUG1, ALMS1, GPN3, NME1-NME2, MAG, ZNF493, STARD3, TMEM191B, GABARAP, CD19, TNRC18, WDR46, KRTAP13-2, SLC35D2, OR5W2, ZFP2, ABCA2, FAM110A, DMAC2L, PHGR1, VRK3, ABCB4, MAPK7, SLC29A4, TCTN1, RAD9B, CTRB1, RHOBTB2, LRRN3, BAG5, CD300LB, TMEM225, HOXC12, ORC4, ZNF311, EPO, DISP2, TRIM27, PGAP3, LAMTOR4, ZC3H4, CDC73, MED4, CDC14B, ESCO1, QRSL1, ELAC2, OR2B2, CELA2B, TIE1, ADAMTS14, LIPT2, COX19, ANK2, ALG8, CRYL1, ZNF354B, FKBP14, PCBD1, PRSS8, TMED9, MATN3, MRPL51, DAO, FBXO3, HABP4, TEAD1, ITIH2, WSCD1, MFSD2A, TCERG1L, ST7L, CCDC159, AQP10, ZNF821, MYO10, TMEM138, RETNLB, ABHD2, SBK1, AK6, AKIP1, VEPH1, OR4A15, LEF1, CEACAM5, PLEKHB1, RPUSD3, RXFP2, SARAF, PFDN6, CFAP100, IVL, TTLL4, CDK17, ADAP1, MYLK3, OVCA2, KCNQ5, CNTD1, ORC6, ZNF687, NEURL4, TMEM174, MRO, KGD4, HVCN1, IL6, CD14, CCNL1, WDR47, HAUS8, CFAP276, GRAMD2B, APOC2, NIN, SPMIP2, FBXL19, SLC7A6, NPAS1, CEACAM20, MBD2, DYNLL1, TTLL10, NOX4, PTCH2, EPB41, SNRPD1, RTN4R, VKORC1, TCF19, TRIM38, NUPR1, TIGD5, SNCB, PPTC7, UBE2M, MCCD1, ZSCAN12, MBD5, OTUB1, ELOA2, CXXC1, ARHGEF17, ARHGAP24, DDX27, OPN4, CKB, INCENP, RFC3, ZNF738, GDI2, SMIM17, PRPSAP2, ANKRD16, HMGCLL1, RIMS3, WIPF2, ARID5B, PHF21B, CHD1, RNF181, TAT, STK11IP, PLPPR1, SLC5A12, UNC45B, EEF1D, NPDC1, DOK3, GREB1, CHRNA3, WASHC5, SEC16A, EN2, ABCC6, TRIP6, ZNFX1, PFDN2, ELOVL1, RNF5, CORO2A, CD300E, HOXC6, SERPINA9, BEST4, NCOA5, CD27, LRRC42, CLK1, ZNF362, CMAS, MSH3, RHOG, NPPB, UBE2R2, CEACAM7, L2HGDH, PSMB8, PDCD4, PIMREG, BAK1, DDX39B, SRP68, KCNIP4, TAF13, GNB3, DHRS7B, TRMT10A, APH1B, CDC42BPB, ZNRF2, TAF6, ZNF446, PES1, RBM47, SRRT, CLPTM1, AGBL2, GATA5, PLEKHA8, GGTLC3, MORC2, ITPKA, GPR158, ATXN10, ZNF416, BCL9L, GP6, RPS21, PRKCA, ZNF646, GAL3ST4, STRIT1, SCAF11, ACTRT2, GSDMD, CTSG, CCDC42, CHRM5, NEMP2, PHLPP1, IKZF3, CYP46A1, REEP6, NUDT15, NLRP11, CRYBB1, MCM7, SMOX, CABLES2, ZNF623, MIPEP, HLA-DQA2, SLC5A10, RING1, HRH4, YBEY, PSMD5, APOC4, ACVR2A, ZNG1B, FBXO7, PRRC2A, H3C6, CD4, VSNL1, C1QTNF5, SMIM40, TNFRSF4, SUSD1, AGPAT3, SEMG2, ZNF708, KRTAP3-1, BCL2, SLCO5A1, TFR2, ARHGAP26, DPF1, CCN4, ENTHD1, EBF3, ALOX5AP, TPD52L2, BSPH1, PITPNM3, OR10J5, VAMP1, NDST1, MED15, TUBGCP4, FOXD4L1, CARMIL1, OR2AK2, OR2M2, ZNF429, TMEM119, MAPK6, SLC22A11, SPG11, SLC10A6, SLC39A7

Column: ALZ-20-6243-s002.xlsx-Table_S11-Table_S11_Differential_expression_of_candidate_genes_between_AD_cases_and_controls_in_brain; ALZ-20-6243-s002.xlsx-Table_S11-Unnamed_1; ALZ-20-6243-s002.xlsx-Table_S12-Table_S12_Associations_of_candidate_genes_with_AD_neuropathology; ALZ-20-6243-s002.xlsx-Table_S12-Unnamed_1; ALZ-20-6243-s002.xlsx-Table_S13-Table_S13_Prioritization_of_candidate_genes; and 1 more
Genes (75): EXOSC10, APOC4, CLCN6, DUSP18, MFN2, CSNK2A1, UQCR10, APOC1, TCN2, SEC61G, TNFRSF8, SEC14L6, RBCK1, LIMK2, MTOR, TNFRSF1B, PIK3IP1, NIPSNAP1, APOC2, DRAXIN, MTFP1, SLC35E4, AP1B1, APOE, C1orf167, SEC14L2, CABP7, EGFR, MIIP, SMTN, DRG1, OSBP2, SF3A1, ASCC2, NPPB, PRAMEF7, NECTIN2, UBIAD1, BCAM, C20orf96, RNF185, BLOC1S3, EML2, NF2, PRAMEF4, GAS2L1, CLPTM1, NPPA, TBC1D10A, FBXO6, INPP5J, ZMAT5, MAD2L2, PES1, MORC2, SELENOM, KIAA2013, AGTRAP, PLOD1, MTMR3, PATZ1, SFI1, TBC1D20, SLC52A3, SEC14L3, CASTOR1, HORMAD2, RNF215, CCDC157, TRAPPC6A, MTHFR, VPS13D, GAL3ST1, TOMM40, CLASRP
